Paper: PMC10840256
Source: Rummagene, which extracts columns of genes from supplementary tables. Genes are given as human symbols even where the study used another organism, and not in the table's order.

Column: 12886_2024_Article_3319.nxml-Table_2-Gene
Genes (53): ABCA4 ADAM9 AIPL1 ALMS1 ARL13B ARL3 ASRGL1 BBS1 BBS12 BBS2 BBS5 BEST1 CDH23 CEP290 CERKL CLCC1 CLRN1 CNGA3 CNGB1 CRB1 DHX38 EYS FAM161A GNAT1 GRM6 GUCY2D IFT43 IMPDH1 LCA5 LRAT MKKS NMNAT1 NR2E3 PDE6A PDE6B PEX6 PRCD PRPF3 RAX2 RDH12 RDH5 RHO RLBP1 RP1 RPE65 RPGRIP1 SEMA4A SLC6A6 SNRNP200 TMEM67 TULP1 USH2A ZNF513

Column: 12886_2024_Article_3319.nxml-Table_3-Unnamed_0
Genes (7): ALMS1 RAX2 RP1 RPGRIP1 SEMA4A USH2A ZNF513

Column: 12886_2024_3319_MOESM2_ESM.xlsx-Supplementary_Table_S2-Unnamed_6
Genes (80): ABCA4 ADAM9 AHI1 AIPL1 ALMS1 ARL13B ARL3 ASRGL1 BBS1 BBS10 BBS12 BBS2 BBS5 BBS9 BEST1 CC2D2A CDH23 CDH3 CDHR1 CEP290 CERKL CFAP418 CHM CLCC1 CLRN1 CNGA1 CNGA3 CNGB1 CNGB3 CRB1 DHX38 DRAM2 EYS FAM161A GNAT1 GRK1 GRM6 GUCY2D IFT43 IMPDH1 IMPG2 IQCB1 LCA5 LRAT MKKS MKS1 MYO7A NMNAT1 NPHP4 NYX PCDH15 PDE6A PDE6B PDE6H PEX6 PROM1 PRPF3 RAX2 RBP3 RDH12 RDH5 RHO RLBP1 RP1 RPE65 RPGR RPGRIP1 RS1 SAG SEMA4A SLC24A1 SLC6A6 SNRNP200 SPATA7 STX3 TCTN2 TMEM67 TULP1 USH2A VPS13B
